Source: Rummagene, which extracts columns of genes from supplementary tables. Genes are given as human symbols even where the study used another organism, and not in the table's order.

Genes (10): SLC35D4, METAP2, CDYL2, USP44, TMEM132D, RIOK3, ZNF407, VRK2, NPC1, RMC1
Column: pone.0291305.s006.xlsx-significant_snps_-_manual-Unnamed_3
Caption: surrounding area, within genes RIOK3, NPC1, RMC1 (C18orf8), and TMEM241 (Figs 3 and 4, **S1 Table**)  Vegetarianism-associated variants.(XLSX)  Click here for additional data file

Genes (34): CDH4, METAP2, FANCL, VRK2, KAT14, MGST2, ABCB5, CHLSN, MAP3K4, KCNJ6, CYP2W1, CDH7, CDYL2, TEX26, CHRM3, CSMD1, USP44, TMEM132D, WWC2, MAML3, NPC1, RIOK3, ZNF407, PET117, SHISA9, STX2, SLC15A1, MAN2B2, RMC1, SLC35D4, ACO1, COX19, ADAP1, RAN
Column: pone.0291305.s012.xlsx-Sheet1-S12_Table_FUMA-MAGMA_Genes_Intersect; pone.0291305.s010.xlsx-genes-S10_Table_FUMA_Mapped_Genes
Caption: the MAGMA-generated gene list yields 34 genes with possible roles in vegetarianism, listed in **S7 Table**  FUMA-MAGMA genes intersect.(XLSX)  Click here for additional data file

Genes (33): SLC35D4, ACO1, CHLSN, CSMD1, RIOK3, CYP2W1, MGST2, KCNJ6, CDYL2, CDH4, FANCL, USP44, RAN, ABCB5, VRK2, RMC1, TMEM132D, COX19, ADAP1, SHISA9, METAP2, CHRM3, MAML3, STX2, MAP3K4, SLC15A1, TEX26, CDH7, PET117, MAN2B2, NPC1, WWC2, ZNF407
Column: pone.0291305.s012.xlsx-Sheet1-Unnamed_1; pone.0291305.s010.xlsx-genes-Unnamed_1
Caption: the MAGMA-generated gene list yields 34 genes with possible roles in vegetarianism, listed in **S7 Table**  FUMA-MAGMA genes intersect.(XLSX)  Click here for additional data file

Genes (34): TMEM132D, COX19, MGST2, SLC35D4, STX2, CHLSN, ZNF407, RIOK3, MAN2B2, RAN, RMC1, CYP2W1, FANCL, USP44, VRK2, KCNJ6, NPC1, ABCB5, PET117, CSMD1, CDH7, SHISA9, SLC15A1, CHRM3, ACO1, WWC2, CDYL2, MAML3, METAP2, TEX26, MAP3K4, FNDC3A, ADAP1, CDH4
Column: pone.0291305.s012.xlsx-Sheet1-Unnamed_8; pone.0291305.s010.xlsx-genes-Unnamed_8
Caption: the MAGMA-generated gene list yields 34 genes with possible roles in vegetarianism, listed in **S7 Table**  FUMA-MAGMA genes intersect.(XLSX)  Click here for additional data file

Genes (10): TMEM132D, ZNF407, NPC1, CDH4, CDYL2, USP44, VRK2, RIOK3, METAP2, SLC35D4
Column: pone.0291305.s007.docx-0-S7_Table_Other_genome-wide_associations_of_vegetarianism-associated_genes
Caption: of traits associated with these genes identified by previous GWAS studies is provided in **S2 Table**  Other genome-wide associations of vegetarianism-associated genes.(DOCX)  Click here for additional data file

Genes (6): ABCB5, TMEM132D, RMC1, CDH7, NPC1, VRK2
Column: pone.0291305.s013.xlsx-gwascatalog-Unnamed_16
Caption: other traits in the GWAS Catalog that pertain to lipid metabolism and brain function (**S8 Table**)  FUMA GWAS catalog associations.(XLSX)  Click here for additional data file

Genes (7): MGST2, TMEM132D, RMC1, NPC1, VRK2, KAT14, ABCB5
Column: pone.0291305.s013.xlsx-gwascatalog-Unnamed_20
Caption: other traits in the GWAS Catalog that pertain to lipid metabolism and brain function (**S8 Table**)  FUMA GWAS catalog associations.(XLSX)  Click here for additional data file

Paper: PMC10550162
